Paper: PMC1800873
Gene lists read by software from the paper's tables and supplementary files (Rummagene). Names were converted to human gene symbols, whatever the organism studied; row order is not kept.

Column: 1471-2105-8-38.nxml--Gene_Symbol
Caption: intraductal carcinoma from unrelated patients, and their sample amplicons were deposited on the array [**1**]  Genes used in model constructionGPC3RASSF1AWT1PLAUHOXA5CDKN2AHS3ST3B1BRCA1DAPK1
Genes (9): CDKN2A, WT1, BRCA1, GPC3, HS3ST3B1, PLAU, DAPK1, RASSF1, HOXA5
